Source: Rummagene, which extracts columns of genes from supplementary tables. Genes are given as human symbols even where the study used another organism, and not in the table's order.

Genes (1223): AADAT ABCA2 ABCA3 ABCA5 ABCC6 ABCG1 ABCG4 ABHD14B ABHD5 ABR ACADM ACAN ACAT2 ACCS ACKR3 ACMSD ACSL4 ACTA1 ACTC1 ACTG2 ACTRT3 ACVR1B ADA2 ADAMTS1 ADAMTS9 ADGRD1 ADM2 AGL AGPS AHNAK AIPL1 AK9 AKAP11 AKAP5 AKNA AKR1C1 ALOX12B ALOX15B ALOX5 ALPG ALPP AMD1 AMOT ANAPC4 ANKRD26 ANKRD36C ANLN ANOS1 ANP32E ANPEP ANXA1 ANXA3 AOC2 AP1AR AP1S3 AP5M1 APC APCDD1L APOA1 APOBEC3F ARHGAP18 ARHGAP9 ARHGDIA ARHGEF15 ARHGEF17 ARHGEF25 ARHGEF28 ARL6 ARL6IP1 ARRDC4 ARSG ASCC3 ASPM ASPNAT ATAD3B ATF3 ATF5 ATL1 ATP10A ATP11C ATP13A3 ATP1B2 ATP2B1 ATP2B4 ATP6V0A4 ATP6V1C1 ATPSCKMT ATR ATRX ATXN2L B3GLCT B3GNT9 BAG1 BAHCC1 BARX1 BATF2 BAZ1A BAZ2B BCAS3 BCCIP BCL3 BCLAF1 BCLAF1P2 BCORL1 BDP1 BEST2 BGN BLM BMP7 BNIP2 BORCS8-MEF2B BRMS1L BTN3A3 BZW1 C10orf105 C10orf143 C16orf96 C17orf107 C19orf84 C1GALT1C1 C1QL1 C1orf226 C2CD4C C2orf42 C3 C3orf18 CA2 CA7 CACNA1H CACNA2D2 CACNB3 CACNG7 CACNG8 CADPS CALD1 CALR CAMK4 CAMTA2 CAND1 CAPN11 CAPZA2 CARNMT1 CARNS1 CASP3 CASP8AP2 CAV1 CBFA2T3 CBR1 CBR3 CBX3 CBX4 CBX8 CCDC126 CCDC149 CCDC150 CCDC163 CCDC180 CCDC39 CCDC66 CCDC92B CCNC CCND2 CD19 CD2AP CDA CDC26 CDC42EP1 CDC42EP5 CDC5L CDH23 CDH9 CDK1 CDKN1A CEACAM1 CEBPA CEBPB CENPE CENPF CENPI CENPK CENPQ CENPW CEP152 CEP162 CEP350 CEP85L CER1 CES3 CFTR CH25H CHAC1 CHAC2 CHD1 CHM CHML CHORDC1 CHP2 CHRNB2 CHRNB4 CHRNE CHST1 CHUK CIP2A CISD2 CITED2 CLCNKB CLIC6 CLIP3 CLK1 CLSPN CMTR2 CNBD2 CNNM4 CNTFR CNTNAP1 COBL COL13A1 COL1A1 COL21A1 COL22A1 COL23A1 COL28A1 COL5A3 COL6A3 COL8A1 COL8A2 COMMD8 COMP COPS2 CORO6 COXFA4L2 CPLX2 CPLX3 CPNE2 CPXM2 CREB3L1 CREB3L3 CREG2 CRELD2 CRIP1 CRISPLD2 CRNKL1 CRYBG3 CRYL1 CRYZ CSE1L CSPG4 CST1 CTAGE15 CTAGE6 CTTNBP2 CUL5 CUL7 CWC22 CWF19L2 CXCL3 CXCR5 CYB5R4 CYCS CYP26A1 CYP27A1 CYP2S1 CYP4F22 DACT1 DACT2 DAZL DBP DCAF13 DCPH1 DCTN6 DCTPP1 DCUN1D1 DDX1 DDX18 DDX21 DDX39A DDX3Y DDX46 DDX5 DEK DEPDC1B DEPP1 DGAT2 DGKK DHCR24 DHDH DHRS2 DHX15 DHX29 DHX58 DHX9 DIS3 DLL3 DLL4 DNA2 DNAH3 DNAJA1 DNAJC10 DNAJC13 DNHD1 DNM3 DNMBP DNTTIP2 DOC2B DPP6 DPPA3 DRC9 DRD4 DSEL DST DTWD2 DUOX1 DUSP26 DYNC2H1 DYNLT3 E2F2 EBF4 ECHDC1 ECT2 EDNRB EEA1 EEF1A2 EEF1E1 EFCAB10 EFR3A EFS EGR1 EGR2 EGR3 EHBP1L1 EHD2 EIF1AX EIF2A EIF3E EIF4E ELAVL2 ELF4 ELFN1 ELFN2 ELMOD2 ELOVL6 EMC2 EMID1 ENO2 ENY2 EOGT EPHB1 EPOP ERCC6L ERFE ERGIC2 ERICH6B ERN2 ESCO2 ESF1 ETNK1 ETNPPL ETS1 EXOC3L2 EXOC5 F10 F7 FABP5 FAIM FAM111B FAM13C FAM167A FAM169A FAM171B FAM227A FANCB FAR1 FAR2 FASTKD2 FBXL16 FBXO24 FBXO4 FCER2 FDFT1 FEN1 FER FGD5 FGF11 FGFBP3 FGFR3 FIGNL2 FITM2 FN1 FNDC10 FNDC5 FOXH1 FOXL2NB FOXN4 FRS2 FSD1L FUT1 FUT9 G0S2 GAA GABRA1 GABRE GALNT1 GALNT7 GBX2 GCLC GCNT4 GDF15 GDF3 GEN1 GFM2 GFRA1 GFY GIN1 GIPC3 GLIPR1 GLS GMFB GMNN GNAZ GNG12 GNG2 GNG7 GNL3 GOLGA4 GOLT1A GPATCH4 GPR153 GPR39 GPRIN1 GREB1L GRIK4 GRIP2 GRM2 GRWD1 GSDMB GSKIP H1-0 H1-2 H2AC11 H2AZ1 H2BC11 H2BC12 H2BC5 H2BC9 H4C12 H4C8 H4C9 HAP1 HAS2 HAT1 HCFC2 HCK HCN2 HCN3 HEATR5A HECTD2 HELLS HERPUD1 HES1 HESX1 HEYL HHEX HHLA1 HIF3A HLA-DMA HLA-DRA HMCN2 HMGB1 HMGCR HMGCS1 HMGN5 HNRNPA2B1 HNRNPDL HNRNPH2 HNRNPM HNRNPR HPCA HPDL HPN HRC HRK HSP90AA1 HSP90B1 HSPA1A HSPA1B HSPA5 HSPA8 HSPD1 HSPE1 HSPE1-MOB4 HSPG2 HSPH1 HTR1A HTR1D HTRA3 HYCC1 HYPK ICAM1 IDE IDH1 IDI1 IDUA IER3 IFT57 IGF2 IGFBP5 IGFBP6 IL11 IL11RA IL15RA IL3RA ILDR2 INCA1 ING3 INHBA INHBC INHBE INPP5J INS-IGF2 INSIG1 INSM1 IQGAP2 IQSEC2 IQSEC3 IRAG1 IRX3 IRX4 IRX5 ITGA5 ITGB4 ITPA ITPR2 JAG1 JAK3 JDP2 JKAMP JMJD1C KBTBD6 KBTBD8 KCNAB1 KCNAB2 KCNB1 KCNC3 KCNG1 KCNH2 KCNH6 KCNIP3 KCNN1 KCNQ1 KDM6B KIF11 KIF14 KIF15 KIF17 KIF18A KIF20B KIF21A KIRREL2 KITLG KLF10 KLF11 KLHDC9 KLHL13 KLHL4 KLK1 KMT5A KNL1 KREMEN1 KRR1 KRT7 KTN1 L1TD1 LAMB3 LAMP3 LAMTOR3 LBR LBX2 LCN9 LCP1 LDHD LDLR LDLRAD2 LEFTY1 LEMD3 LHFPL6 LHPP LHX5 LIMS2 LLPH LMF1 LMNTD2 LMOD1 LMTK1 LOXL1 LPL LRFN2 LRFN5 LRP1 LRP2 LRRC17 LRRC27 LRRC39 LRRC40 LRRC56 LRRC75B LRRC8E LRRCC1 LSM3 LSS LTB4R LTBP2 LTBP3 LTBP4 LTN1 LTV1 LYNX1 LYPD1 LYPD5 M1AP MACROD1 MAD2L1 MAFA MAGEA4 MAML2 MANEA MAP2K4 MAP3K6 MAP4K5 MAP9 MARK4 MAST3 MATCAP2 MATR3 MBD6 MCTP1 MED31 MEF2B METTL14 METTL25 MGAT3 MGMT MICOS10 MIS18BP1 MISO1 MLKL MLLT11 MLXIPL MMAA MME MMP19 MMP23B MMP25 MMS22L MN1 MNMIP1 MOCOS MORN2 MPHOSPH10 MRPL1 MRPL36 MRPL50 MSH2 MSMO1 MT1E MT1F MT2A MTERF1 MTHFD2L MUC1 MUC16 MVD MVK MVP MX1 MYH11 MYH2 MYL6 MYL6B MYL9 MYO1B MYSM1 N4BP2 NAA15 NAB1 NAE1 NASP NBPF1 NCAM2 NCCRP1 NDUFA5 NECAB2 NECTIN3 NEMF NFATC1 NFKB2 NGFR NID1 NIN NKTR NME1 NME7 NODAL NOL11 NOL3 NOP16 NOP58 NOS1 NOS1AP NOTCH4 NOXA1 NPAT NPHP3 NPHS1 NPIPA3 NQO1 NR1D1 NR4A1 NR5A2 NRG2 NRN1L NSDHL NT5DC4 NTF3 NTS NUAK2 NUCLEOLIN NUDCD1 NUP107 NUP35 NUPR1 NXPH3 NXPH4 NYNRIN OAS2 OAS3 OAT ODAD1 OPA1 OPN3 OPRD1 OPRK1 ORM2 OSBPL6 OSBPL8 OSCAR OTUD6B OVGP1 P2RX1 P2RX2 P2RY1 P4HA2 P4HTM PALM PAMR1 PANK3 PARPBP PAXBP1 PCK2 PCNA PCSK4 PCYOX1L PCYT2 PDCD10 PDCL3 PDE2A PDE4A PDE4B PDE4DIP PDGFB PDGFRA PDS5B PDSS1 PDZK1 PET100 PEX12 PEX3 PGGT1B PGM2 PGM2L1 PHACTR2 PHF20L1 PHIP PHTF1 PIGK PIK3C2A PITPNM3 PKD1L3 PKDCC PKNOX2 PLA2G3 PLA2G6 PLAT PLEKHH3 PLK2 PLK4 PLP2 PLS1 PLXDC1 PMCH PMP22 PNCK PNMA5 PNRC2 PODN POLA1 POLE2 POLK POLR1F POLR2F POLR3G POMP POP1 POU6F1 POU6F2 PPIA PPIG PPP1R13B PPP1R17 PPWD1 PRKN PRMT8 PRORP PRP4K PRPF18 PRSS53 PRSS8 PSMA3 PSMC2 PSMC6 PTBP2 PTGIS PTGS1 PTN PTPN3 PTPRM PTPRN2 PTPRZ1 PUS7L PWP1 PYDC1 PYROXD1 R3HDM2 RAB25 RAB3IL1 RAB8B RABGGTB RAD21L1 RADX RANBP2 RANBP6 RAPGEF6 RASA4 RASA4B RASAL1 RASAL3 RASD2 RASGRF1 RASL10B RASSF4 RBM19 RBM45 RECQL RELL1 REPS2 RESF1 RGS3 RGS5 RHOD RHOU RIF1 RILPL1 RIMS1 RIMS3 RIPK4 RIPOR1 RNF39 RNPEPL1 ROCK2 RPGR RPH3A RPL22L1 RPL36AL RRM1 RRM2 RRM2B RSPO4 RTKN2 RTL5 RTN4RL2 S100A14 SACS SAFB2 SALL1 SAMD15 SAMD3 SAMD9 SASS6 SAXO5 SC5D SCAF11 SCG3 SCIN SCML1 SCN3A SCN4A SCNN1D SCNN1G SCUBE1 SCUBE2 SDF2L1 SDK1 SDK2 SDSL SEC62 SEH1L SELENOV SEMA3A SEMA3D SEMA3E SEMA5B SEMG1 SEPHS1 SERPINE1 SESN2 SESTD1 SETX SF3A3 SF3B5 SFN SFRP5 SGK3 SGO2 SH2D2A SHANK1 SHC2 SHC3 SHD SHISA7 SHPRH SIRPA SKIC3 SLC12A5 SLC13A5 SLC15A1 SLC16A8 SLC17A7 SLC1A4 SLC20A1 SLC22A5 SLC24A3 SLC25A18 SLC25A24 SLC25A53 SLC2A10 SLC2A14 SLC35G1 SLC35G2 SLC38A3 SLC38A4 SLC39A10 SLC39A8 SLC44A5 SLC48A1 SLC4A4 SLC6A3 SLC8A2 SLC9B1 SLCO2A1 SLCO4C1 SLF1 SLFN12 SLIT1 SLIT3 SLITRK2 SLITRK4 SLTM SMARCAD1 SMC2 SMC3 SMC6 SMIM10L2A SMOC1 SMTNL2 SMYD2 SNPH SNRPD1 SNRPD3 SNRPG SNX13 SOAT1 SOD3 SOWAHB SOX10 SP140 SPAG4 SPMIP4 SPOCK2 SPON2 SPRED3 SPRN SQLE SRBD1 SRCIN1 SREK1 SRSF10 SSB SSC4D SSC5D SSTR1 ST3GAL3 ST6GAL2 ST8SIA2 STAG1 STAG2 STARD4 STAT5A STC2 STEAP1 STEAP1B STK32B STK38L STMN3 STXBP3 STXBP4 SUB1 SUGCT SULF1 SUSD2 SUV39H2 SWT1 SYN3 SYNCRIP SYT12 SYT14 SYT5 SYT7 SYTL1 SYTL2 TAC1 TAGLN TBC1D23 TBC1D3 TBC1D8B TBK1 TBX6 TCEA2 TCEAL5 TCEAL8 TCEAL9 TDG TEF TEK TEKT3 TENM2 TEX14 TEX15 TFAM TFAP2A TFAP2C TFCP2L1 TFR2 TGFBR2 TGFBR3 THEM6 THNSL2 THOC1 THOC2 THRB TIA1 TIE1 TIMM8B TJP3 TLCD3B TLE2 TMBIM1 TMCC3 TMCO4 TMED7 TMED7-TICAM2 TMEM126B TMEM130 TMEM179 TMEM25 TMEM268 TMEM37 TMEM42 TMEM54 TMEM59L TMEM8B TMIE TMT1A TMTC3 TNFAIP6 TNFRSF11A TNPO1 TNS1 TNS4 TOR1AIP1 TP53BP1 TP53I3 TP73 TPD52L1 TPR TRAPPC2B TRHDE TRIB3 TRIM2 TRIM22 TRIM5 TRMT10C TRMT13 TRNT1 TRPC4 TRPM4 TRPM7 TRPV2 TRPV3 TRPV4 TRPV6 TSC22D3 TSKS TSLIG3A TSPAN18 TTC14 TTC21A TTC39A TTK TTN TTYH1 TUBB2A TUBB3 TUBB4A TUBD1 TUBG2 TULP1 TWF1 TXNDC17 TXNDC9 TYW1B TYW3 U2AF2 U2SURP UBE2N UBLCP1 UBR3 UCHL3 UFD1 UGT3A1 ULBP1 UNC5A USH1C USP15 USP16 USP2 USP30 USP47 USP9Y UTP20 VAT1L VCAN VEGFA VENTX VMAC VPS13A VPS50 VSNL1 VSTM2L VSTM4 WAS WASHC4 WDR17 WDR35 WDR36 WDR77 WFIKKN1 WHRN WNT4 WNT9A WSCD2 XKR5 XKR7 ZBTB41 ZBTB6 ZC3H15 ZCCHC12 ZDHHC1 ZDHHC17 ZDHHC21 ZEB2 ZFAND3 ZFX ZFY ZFYVE28 ZGRF1 ZHX1 ZMPSTE24 ZNF143 ZNF148 ZNF292 ZNF296 ZNF300 ZNF34 ZNF385A ZNF385C ZNF407 ZNF430 ZNF467 ZNF480 ZNF483 ZNF524 ZNF565 ZNF619 ZNF624 ZNF638 ZNF66 ZNF701 ZNF711 ZNF835 ZNF837 ZNF860 ZNG1B ZNG1F ZRANB2
Column: DataSheet_1.xlsx-Gene_expr_diff_with_anno-Geneid
Caption: ACTB. The primer sequences for detecting SARS-CoV-2 genome or other genes were shown in **Supplementary Material Table S1**  Click here for additional data file

Genes (14): ACE2 ACTB CXCL10 DEPP1 IFNB1 IFNL1 IL1B IL6 ISG15 MT1E MT1F MX1 OAS2 TMPRSS2
Column: Table_1.docx-0-Gene
Caption: Click here for additional data file

Genes (9): CXCL10 IFNB1 IFNL1 IL6 ISG15 MT1E MT1F MX1 OAS2
Column: Table_3.xlsx-Fig_4F-M_Fig_S3-Ctmean; Table_3.xlsx-Fig_4F-M_Fig_S3-Unnamed_15
Caption: Click here for additional data file

Paper: PMC9226488
